Paper: PMC11792249
Gene lists read by software from the paper's tables and supplementary files (Rummagene). Names were converted to human gene symbols, whatever the organism studied; row order is not kept.

Column: 12916_2025_Article_3910.nxml-Table_4-Gene
Genes (11): NR3C1 SCD5 APIP CAPN3 CD53 EYA3 SHROOM4 STAT1 LEPR MET IGFBP6
